Source: Rummagene, which extracts columns of genes from supplementary tables. Genes are given as human symbols even where the study used another organism, and not in the table's order.

Genes (39): ACTA2, ACTB, ACTN1, ACTN4, ACTR2, ACTR3, AKT1, ARF1, ARF4, ARHGAP5, ARPC1B, ARPC2, ARPC4, ARPC5, CAPNS1, FYN, GRB2, HRAS, ILKAP, ITGB1, ITGB2, MAP2K2, MAP2K4, MYL12A, MYL12B, NCK1, PAK2, PIK3R1, RAC1, RAC2, RALA, RALB, RAP1A, RAP1B, RHOG, RND3, TLN1, VASP, WIPF1
Column: main.nxml--Unnamed_0
Caption: Rac signaling, Ephrin signaling, and Integrin signaling pathways (Figure 5B, Table 1, Table 2, **Table 3**)  Genes Representing Altered Integrin Signaling Pathway Generated By Ingenuity Pathway AnalysisGene symbolACTA2ACTBACTN1ACTN4ACTR2ACTR3AKT1ARF1ARF4ARHGAP5ARPC1BARPC2ARPC4ARPC5CAPNS1Cdc42FYNGRB2HRASILKAPITGB1ITGB2MAP2K2MAP2K4MYL12AMYL12BNCK1PAK2PIK3R1RAC1RAC2RALARALBRAP1ARAP1BRHOGRND3TLN1VASPWaslWIPF1

Genes (7): JUN, MAP3K1, PIK3R1, PIP5K1A, RAC1, RAP1A, RAP1B
Column: main.nxml--ITGB1

Paper: PMC8346663
